Source: Rummagene, which extracts columns of genes from supplementary tables. Genes are given as human symbols even where the study used another organism, and not in the table's order.

Genes (5): GAPDH, IL10, IL17A, IL1B, IL6
Column: medi-104-e41202.nxml-Table_1-Gene_name

Paper: PMC11709218
